Source: Rummagene, which extracts columns of genes from supplementary tables. Genes are given as human symbols even where the study used another organism, and not in the table's order.

Genes (259): PAIP2, ASXL3, NAV1, RTL6, SCML2, GARRE1, RPL22, VHL, PLPPR4, DCX, NFAT5, PRR14L, NFATC3, MRPS35, INO80D, GPX7, LAMA2, DSC2, GNG12, GRAP2, RFLNB, AMOT, COL5A1, KMT5C, COL6A6, KCNC2, HNRNPF, BACE1, SUN1, ZNF518B, ZC4H2, TRIM72, NEDD9, PPM1E, ATAD2B, KCNK10, RORA, SLC16A14, ERCC6, GID8, HMGCR, FBN1, ZBTB40, SLC16A7, ZBTB10, GSTA4, CCNT2, CD276, DNM3, GGCT, KIAA1549L, TRAF3, GNB4, TMEM65, LIN7A, TPK1, EPHX2, VPS37C, VASH2, ABHD5, HAPLN1, TDG, BACH2, OTUB2, GARIN1A, RAB6B, ACTN2, PI15, ADAM19, SCYL2, LDLRAD3, COL21A1, DCP2, TNFAIP3, MAP4K4, ENPP2, BRWD3, FBXL20, GLRX3, CIT, COL4A5, FREM1, UNC13B, COL1A1, ZER1, PCDHA1, GRAMD1B, TMEM237, SHROOM2, COL4A6, SPSB4, DLG2, NAV2, SSC4D, MIB1, DYNLT1, ARID1B, ZBTB47, SLC30A10, STAT3, NEXMIF, LARP4B, TET2, GAB1, SCAMP5, KLHL8, LAMC2, ISG20L2, KNOP1, PIK3R1, HBP1, DAAM2, ANKRD52, RHOBTB1, GOLGA7, ZBTB34, ZDHHC21, AKT3, KIAA1549, SMTNL2, ADAMTS18, ZFYVE26, PPP1R13B, CAV2, SNRK, ISLR2, AGO1, FGD4, PPIC, SH3BP5L, COL5A2, ENTPD1, FERMT2, STRN3, ZNF704, SCAI, IGF1, CSGALNACT2, ISL1, USP6NL, ARVCF, TADA2B, PDIK1L, ZBTB5, IFRD1, CAMSAP2, EML6, PMP22, XPO4, SEC31A, MLIP, ARF5, AP3M1, STMP1, DTWD2, NAV3, PRICKLE2, CDCA4, RFX7, MATCAP2, PRKAA1, PPP1R15B, SETDB1, CTC1, SNIP1, DAAM1, KDM2A, KLF4, ANKRD27, CHIC2, PLCG2, CFL2, FBRS, SMARCC1, CCNA2, MKI67, SLC31A1, LRATD2, TCL1A, ERC1, PROM1, HAS3, HIF3A, KIF1B, MAPRE1, TMEM236, BRWD1, SLC7A6, COL10A1, ITGA11, EDC3, CHFR, KIF26B, DIO2, NAA40, PXYLP1, AKT2, TLL1, AP1G1, NASP, TRIB2, FOXJ2, DOT1L, PALM2AKAP2, ZMYM2, RAB3C, KCTD3, KCTD20, CNOT8, SGCB, NREP, PCSK5, MARCHF1, PCGF3, HMCN1, GPR37, IDE, HAPLN3, MIER3, ABCE1, CASP8, TRIM9, CAMK4, ROBO1, COL3A1, COMMD2, RERE, BLMH, NFIA, ANKRD13B, PRRC2C, EIF4E2, PROSER1, MXD1, NEGR1, DCUN1D4, SESTD1, ZBTB20, OTULIN, CCSAP, PDP2, CTPS1, SBF2, MAP2K6, REL, OTUD4, RARB, YBX3, AQP4, FMNL3, RNF19A, CACNA1C, KLHL28, PAN2, TMTC3, HRK, PHACTR2, DNMT3A, ITGA6
Column: 12967_2025_7202_MOESM2_ESM.xlsx-Table_S6-Unnamed_2

Paper: PMC12604308
